Paper: PMC11889778
Source: Rummagene, which extracts columns of genes from supplementary tables. Genes are given as human symbols even where the study used another organism, and not in the table's order.

Column: 12951_2025_Article_3286.nxml-Table_1-Target_gene
Genes (5): CBS IL6 MMP3 MMP9 MT-CO2
